Paper: PMC7481450
Gene lists read by software from the paper's tables and supplementary files (Rummagene). Names were converted to human gene symbols, whatever the organism studied; row order is not kept.

Column: fpubh-08-00476.nxml--Cytokine
Caption: inflammatory protein-1 alpha (MIP-1), IFN-γ inducible protein (IP-10) and IL-8 which are summarized in **Table 2**  Summary of the major functions of cytokines and chemokinesIFN-I (IFN-α and β)IFN-II (IFN-γ)IL-1βTNF-αIL-6IL-17MCP-1MIP-1αIP-10IL-8G-CSFIL-7IL-2IL-4IL-10
Genes (8): IL10, CXCL10, IL7, IL17A, IL4, CCL2, IL2, IL6
